Paper: PMC7917462
Gene lists read by software from the paper's tables and supplementary files (Rummagene). Names were converted to human gene symbols, whatever the organism studied; row order is not kept.

Column: main.nxml--Gene
Caption: level of each target gene was calculated. The forward and reverse primers were listed **Table 1**  qPCR primer sequencesGAPDHCOL2A1COL27A1ACANCOL1A2SOX9EGR1PFKFB3KDM6BWNT5BMEF2C
Genes (11): ACAN, COL1A2, COL27A1, COL2A1, EGR1, GAPDH, KDM6B, MEF2C, PFKFB3, SOX9, WNT5B
